Gene lists read by software from the paper's tables and supplementary files (Rummagene). Names were converted to human gene symbols, whatever the organism studied; row order is not kept.

Genes (11): GAPDH, CXCL5, IL4, TGFBR3, SERPINE1, SHBG, ID1, SMAD7, IL13, SMAD6, IL3
Column: cancers-08-00100.nxml--GENE
Caption: were normalized to GAPDH for statistical analyses. Primer sequences are available in supplemental material (**Table 1**)  Human SYBR Primer Sequences. Forward and reverse primer sequences used are listed and either sourced from validated sequences from Harvard primer bank or NCBI Primer tool. All sequences are optimized for 60 °C melting temperature and result in a single product by melting curve analysisTGFBR3ADIPONECTINCOMPLEMENT FACTOR DGM-CSFIL-3RESISTINSHBGINFγTNFαIL-4IL-13G-CSFCXCL5bFGFTGFβ1PAI-1ID1SMAD6SMAD7GAPDH

Paper: PMC5126760
